Paper: PMC11254352
Source: Rummagene, which extracts columns of genes from supplementary tables. Genes are given as human symbols even where the study used another organism, and not in the table's order.

Column: btae419.nxml-Table_1-Unnamed_4
Genes (6): ALDH1A2, APOA5, APOB, APOC1, CETP, NECTIN2

Column: btae419_supplementary_data.pdf-10-Unnamed_4
Genes (10): APOA5, APOB, APOC1, AXIN1, CETP, DECR2, FAM234A, LIPC, RAB11FIP3, RAB40C

Column: btae419_supplementary_data.pdf-11-Unnamed_3
Genes (6): ABCG2, HJURP, SAG, SLC2A9, SLCO1B3, UGT1A10
